Gene lists read by software from the paper's tables and supplementary files (Rummagene). Names were converted to human gene symbols, whatever the organism studied; row order is not kept.

Genes (51): A2ML1, ACIN1, ACP3, ACTBL2, AFM, ANXA2, APOA4, APOC3, ATP1A3, ATP6V0A1, C1QC, CAMK2A, CAMK2B, CFHR1, CKB, CNP, CRP, CTSB, CTSD, DNM1, DPYSL2, DUSP14, EZR, FABP5, GFAP, GNAO1, H2AC4, H2BC3, HK1, INA, ITPR1, NDUFS1, NEFL, NEFM, NSF, PLP1, S100A9, SLC1A2, SLC25A4, SLC25A6, SNAP25, SPTAN1, SPTBN1, STXBP1, SYT1, TGM1, TUBB, TUBB3, TUBB6, TUT4, VAMP2
Column: 12974_2024_Article_3148.nxml-Table_2-Unnamed_2

Paper: PMC11370133
